Paper: PMC10077699
Gene lists read by software from the paper's tables and supplementary files (Rummagene). Names were converted to human gene symbols, whatever the organism studied; row order is not kept.

Column: 40104_2023_833_MOESM3_ESM.xlsx-Sheet1-Gene_name
Caption: 40. Thus, we conducted the WGCNA software [35] to construct a co-expression network with **1**  Additional file 3: Table S1. 70 genes in MEdarkturquoise module
Genes (46): ACE2, ADIPOQ, ATP6V0A4, BAZ2B, BDKRB2, BMP2, CEBPA, CYP4B1, DDR2, DMRT2, DSE, FFAR4, FMN1, GLCE, GRIN3A, HACD2, HESX1, HYKK, ING4, ITIH3, ITK, JAM2, MADCAM1, MEX3B, MFAP5, MGST1, MYOF, PLEKHN1, PLIN1, PROM1, PRPS2, RANBP17, REEP4, RHOD, SDR16C5, SERPINB5, SFRP1, SNCG, SORL1, TLCD3A, TTC39A, UNC93A, XCL1, ZNF260, ZNF550, ZNF662

Column: 40104_2023_833_MOESM6_ESM.xlsx-Sheet1-Gene_name
Caption: of m6A modification in intramuscular fat, we annotated the differential peak regions: 953 and 65**4**  Additional file 6: Table S4. Methylated and RNA expression co-differential genes
Genes (59): ABRA, ADIPOQ, ADM, AGT, ANKRD2, ANPEP, APLN, ARRDC3, ASB12, ATOH8, BCL9L, BEX1, CASTOR2, CDADC1, CYLD, DDIT3, EIF4E, ETS2, F3, FABP4, FIBIN, GADD45B, GJA1, HCAR1, HSPB8, HSPH1, INPP5F, JCHAIN, LAIR1, LEP, LY6G6C, MID1IP1, MPZ, NAV2, NFIL3, NTN4, NUPR1, PCDH1, PDK4, PDPN, PEA15, PEX11A, PJA2, PLEKHN1, PLEKHO1, PRMT3, PROCR, PRSS23, RFLNA, SFRP1, SLC38A2, SLC8A3, SRPK2, STC2, TEFM, TNNT2, VEGFA, ZC3H12C, ZNF596

Column: 40104_2023_833_MOESM5_ESM.xlsx-DEG_treat_vs_control-v2-Gene_name
Caption: the role of m6A modification in intramuscular fat, we annotated the differential peak regions: 95**3**  Additional file 5: Table S3. RNA expression differential genes
Genes (351): ABCA6, ABHD18, ABRA, ACAP2, ACBD3, ACKR4, ADAMTSL5, ADGRG3, ADIPOQ, ADIRF, ADM, AGT, AKAP5, AKIP1, ALDH1L1, AMD1, ANGPT4, ANKRD1, ANKRD2, ANPEP, AOX1, APBA1, APLN, APLP1, APOE, AQP7, ARMC12, ARRDC3, ART1, ASB1, ASB12, ASB9, ASPA, ASPHD2, ATOH8, ATP7A, ATP8A2, AVP, BCL9L, BEST3, BEX1, BMP2, BRCA1, C1QTNF6, CA11, CACNA1G, CAMK2D, CASTOR2, CBFB, CBR4, CCDC117, CCDC85C, CCL2, CCL26, CCT8, CD27, CD37, CDADC1, CDK6, CDKAL1, CDKN3, CEACAM20, CERS6, CHORDC1, CHRDL2, CHST1, CIDEC, CKS2, CLCN5, CLMP, CNIH3, CNTNAP1, COIL, COL18A1, COL27A1, CPA1, CPA4, CPEB2, CPLX1, CREM, CRY1, CRYAB, CRYBG3, CSPP1, CSRP3, CXCL9, CYLD, CYP1A1, CYP4B1, CYP4V2, DARS2, DBP, DDIT3, DGAT2, DHRS1, DLK1, DNAJA1, DNAJC6, DSP, DSPP, DTWD1, DUSP4, DZIP1L, EFNA2, EFR3B, EGFL8, EIF4E, EMILIN3, ENAH, ESRP2, ESRRB, ETS2, F3, FAAP20, FABP4, FAHD1, FAM117A, FAM162B, FAM180A, FAM78A, FBXO34, FFAR4, FHIT, FIBIN, FMNL2, FOXN2, FRMPD4, FSCN1, FSD1L, GADD45A, GADD45B, GBE1, GJA1, GLMN, GLS, GNLY, GPM6B, GPR137B, GRHL1, GUCY1A1, GVQW3, HACD2, HCAR1, HECTD2, HERC4, HNRNPLL, HOPX, HPS1, HRH1, HSD11B1, HSF2, HSPB8, HSPH1, IER5L, IGSF3, IL18, INPP4B, INPP5F, IPO11, ITGA3, ITGA8, ITGAL, ITIH3, JCHAIN, KCNC3, KIF21B, KLHL25, KLHL33, KLHL38, KRT14, KRT8, LAIR1, LEP, LIN7A, LMCD1, LMNTD1, LRP4, LRRFIP2, LTF, LURAP1, LVRN, LY6G6C, LYRM7, LYVE1, MACIR, MAD2L1, MADCAM1, MANBA, MAPK8IP1, MAST4, MATCAP1, MCM2, MEX3B, MGME1, MGST1, MID1IP1, MLLT11, MOCS1, MPZ, MST1, MT4, MXD3, MYL6, MYOM3, NALF2, NAV2, NAV3, NFIL3, NMNAT1, NNAT, NPTX2, NR1D1, NREP, NRSN1, NTN1, NTN4, NUF2, NUPR1, NYX, OLFML2A, OLFML2B, OSBPL6, OVOL3, P4HA3, PAQR9, PCDH1, PCK2, PDK1, PDK4, PDPN, PEA15, PEX11A, PGAP4, PHF21B, PHGDH, PIM1, PIP4K2A, PJA2, PKIA, PLEKHA3, PLEKHN1, PLEKHO1, PLGRKT, PLIN1, PNPLA3, PRKAR1B, PRMT3, PROCR, PRSS23, PRX, PSORS1C2, PTGER3, PTK2B, RAB11FIP4, RAB3B, RALGAPA1, RANBP17, RAP2B, RARG, RASD1, RASGRP3, RASSF5, RBP4, RET, RFLNA, RFLNB, RGMA, RGS14, RIC3, RIPK2, RIPOR2, RLBP1, RNF115, RNF157, RNF227, RPS6KL1, RRP15, RSPH9, RUNX1, S100A12, SCN3B, SDAD1, SDR16C5, SEC14L5, SERPINA1, SERPINB5, SESN2, SETD9, SFRP1, SFRP5, SFXN1, SH3RF1, SHROOM4, SIX5, SLC1A4, SLC25A35, SLC27A3, SLC38A2, SLC38A4, SLC39A10, SLC8A3, SLCO2B1, SMAD1, SMOC2, SOBP, SOX11, SPATA6L, SPON1, SRPK2, ST14, ST8SIA5, STC2, STIM2, STX1B, SUSD1, SUSD4, TANC2, TBC1D8B, TEFM, TET3, TGM1, TIPE1, TMC7, TMCC2, TMEM135, TMEM139, TNNT2, TNRC18, TOM1L1, TP53I11, TRIB3, TTC39A, TTC9, UCK2, UGP2, UNC93A, VEGFA, VTN, WDR47, WEE1, WNT5B, XIRP1, ZBTB33, ZC3H12C, ZDHHC13, ZMYM6, ZNF260, ZNF385B, ZNF385D, ZNF596, ZNF879

Column: 40104_2023_833_MOESM5_ESM.xlsx-Sheet2-Gene_name
Caption: the role of m6A modification in intramuscular fat, we annotated the differential peak regions: 95**3**  Additional file 5: Table S3. RNA expression differential genes
Genes (348): ABCA6, ABHD18, ABRA, ACAP2, ACBD3, ACKR4, ADAMTSL5, ADGRG3, ADIPOQ, ADIRF, ADM, AGT, AKAP5, AKIP1, ALDH1L1, AMD1, ANGPT4, ANKRD1, ANKRD2, ANPEP, AOX1, APBA1, APLN, APLP1, APOE, ARMC12, ARRDC3, ART1, ASB1, ASB12, ASB9, ASPA, ASPHD2, ATOH8, ATP7A, ATP8A2, AVP, BCL9L, BEST3, BEX1, BMP2, BRCA1, C1QTNF6, CA11, CACNA1G, CAMK2D, CASTOR2, CBFB, CBR4, CCDC117, CCDC85C, CCL2, CCL26, CCT8, CD27, CD37, CDADC1, CDK6, CDKAL1, CDKN3, CEACAM20, CERS6, CHORDC1, CHRDL2, CHST1, CIDEC, CKS2, CLCN5, CLMP, CNIH3, CNTNAP1, COIL, COL18A1, COL27A1, CPA1, CPA4, CPEB2, CPLX1, CREM, CRY1, CRYAB, CRYBG3, CSPP1, CSRP3, CXCL9, CYLD, CYP1A1, CYP4B1, CYP4V2, DARS2, DBP, DDIT3, DGAT2, DHRS1, DLK1, DNAJA1, DNAJC6, DSP, DSPP, DTWD1, DUSP4, DZIP1L, EFNA2, EFR3B, EGFL8, EIF4E, EMILIN3, ENAH, ESRP2, ESRRB, ETS2, F3, FAAP20, FABP4, FAHD1, FAM117A, FAM162B, FAM180A, FAM78A, FBXO34, FFAR4, FHIT, FIBIN, FMNL2, FOXN2, FRMPD4, FSCN1, FSD1L, GADD45A, GADD45B, GBE1, GJA1, GLMN, GLS, GNLY, GPM6B, GPR137B, GRHL1, GUCY1A1, GVQW3, HACD2, HCAR1, HECTD2, HERC4, HNRNPLL, HPS1, HRH1, HSD11B1, HSF2, HSPB8, HSPH1, IER5L, IGSF3, IL18, INPP4B, INPP5F, IPO11, ITGA3, ITGA8, ITGAL, ITIH3, JCHAIN, KCNC3, KIF21B, KLHL25, KLHL33, KLHL38, KRT14, KRT8, LAIR1, LEP, LIN7A, LMCD1, LMNTD1, LRP4, LRRFIP2, LTF, LURAP1, LVRN, LY6G6C, LYRM7, LYVE1, MACIR, MAD2L1, MADCAM1, MANBA, MAPK8IP1, MAST4, MATCAP1, MCM2, MEX3B, MGME1, MGST1, MID1IP1, MLLT11, MOCS1, MPZ, MST1, MT4, MXD3, MYOM3, NALF2, NAV2, NAV3, NFIL3, NMNAT1, NPTX2, NR1D1, NREP, NRSN1, NTN1, NTN4, NUF2, NUPR1, NYX, OLFML2A, OLFML2B, OSBPL6, OVOL3, P4HA3, PAQR9, PCDH1, PCK2, PDK1, PDK4, PDPN, PEA15, PEX11A, PGAP4, PHF21B, PHGDH, PIM1, PIP4K2A, PJA2, PKIA, PLEKHA3, PLEKHN1, PLEKHO1, PLGRKT, PLIN1, PNPLA3, PPARG, PRKAR1B, PRMT3, PROCR, PRSS23, PRX, PSORS1C2, PTGER3, PTK2B, RAB11FIP4, RAB3B, RALGAPA1, RANBP17, RAP2B, RARG, RASD1, RASGRP3, RASSF5, RBP4, RET, RFLNA, RFLNB, RGMA, RGS14, RIC3, RIPK2, RIPOR2, RLBP1, RNF115, RNF157, RNF227, RPS6KL1, RRP15, RSPH9, RUNX1, S100A12, SCN3B, SDAD1, SDR16C5, SEC14L5, SERPINA1, SERPINB5, SESN2, SETD9, SFRP1, SFRP5, SFXN1, SH3RF1, SHROOM4, SIX5, SLC1A4, SLC25A35, SLC27A3, SLC38A2, SLC38A4, SLC39A10, SLC8A3, SLCO2B1, SMAD1, SMOC2, SOBP, SOX11, SPATA6L, SPON1, SRPK2, ST14, ST8SIA5, STC2, STIM2, STX1B, SUSD1, SUSD4, TANC2, TBC1D8B, TEFM, TET3, TGM1, TIPE1, TMC7, TMCC2, TMEM135, TMEM139, TNNT2, TNRC18, TOM1L1, TP53I11, TRIB3, TTC39A, TTC9, UCK2, UGP2, UNC93A, VEGFA, VTN, WDR47, WEE1, WNT5B, XIRP1, ZBTB33, ZC3H12C, ZDHHC13, ZMYM6, ZNF260, ZNF385B, ZNF385D, ZNF596, ZNF879
